Paper: PMC11305538
Source: Rummagene, which extracts columns of genes from supplementary tables. Genes are given as human symbols even where the study used another organism, and not in the table's order.

Column: pone.0308168.s001.pdf-0-Gene
Genes (10): GPX1, FDXR, GPX3, GPX4, CYP19A1, FDX1, CYP11A1, GPX2, GAPDH, POR

Column: pone.0308168.s001.pdf-1-GPX5
Genes (16): TXN, GPX7, PRDX2, PRDX3, GPX6, TXNRD2, CAT, SOD1, PRDX1, SOD2, TXNRD3, TXN2, GPX8, LRP8, GSR, TXNRD1

Column: pone.0308168.s003.pdf-0-Gene
Genes (5): GPX4, GPX7, GPX5, GPX6, GPX2
